Gene lists read by software from the paper's tables and supplementary files (Rummagene). Names were converted to human gene symbols, whatever the organism studied; row order is not kept.

Genes (6): TLR5 PIGR TNFRSF13B CD40 TLR4 TLR1
Column: Table_2.docx-0-Gene
Caption: DEGs between 40-W group and 2-W group on the basis of genes' RPKM (Table **S2**)  Primer sequences for quantitative real-time PCR analysis  Click here for additional data file

Paper: PMC6259354
